Source: Rummagene, which extracts columns of genes from supplementary tables. Genes are given as human symbols even where the study used another organism, and not in the table's order.

Genes (14): EPCAM, TP53, APC, BARD1, ATM, TBXT, BRCA1, PMS2, BRCA2, NBN, RAD51D, BMPR1A, BRIP1, MSH6
Column: CNR2-9-e70658-s001.xlsx-Feuil1-Unnamed_4

Paper: PMC13542423
